Gene lists read by software from the paper's tables and supplementary files (Rummagene). Names were converted to human gene symbols, whatever the organism studied; row order is not kept.

Genes (32): CDC42BPA, CDC42BPB, CDC42BPG, CDK11A, CDK11B, CIT, CSNK1A1L, CSNK1D, CSNK1E, CSNK1G2, CSNK1G3, DDR1, EGFR, ERBB2, GAK, MAP4K4, MAPK1, MAPK10, MAPK13, MAPK8, MAPK9, MINK1, NLK, PRKD2, PRKD3, RIPK2, RPS6KA1, RPS6KA6, STK32A, STK32B, STK36, TNIK
Column: ppat.1003737.s001.pdf-1-VI18802_SB220025
Caption: **figure S1A**  Effect of p38 inhibitors on KSHV production and lytic protein expression. (A) Summary of 18 compounds able to efficiently block KSHV production and late lytic protein K8.1 expression in VK.219, BCBL1 and EA.hy rKSHV.219 cells. (B) Identification of targets for SB220025 and VI18802 using the KINOMEscan profiling platform. Target list of SB220025 and VI18802 identified in this study, as compared to SB202190, SB203580, and VX745 [63]. Unique targets for SB220025 and VI18802 are presented in grey fields.(PDF)  Click here for additional data file

Paper: PMC3820715
